Source: Rummagene, which extracts columns of genes from supplementary tables. Genes are given as human symbols even where the study used another organism, and not in the table's order.

Genes (1134): AARS2, ABCA3, ABCA5, ABCB6, ABCB8, ABCD4, ABHD11, ABHD16A, ABHD18, ABI2, ABRAXAS1, ACACA, ACER2, ACOT9, ACSF2, ACSS1, ACTN1, ACTN4, ACTR3B, ADAM22, ADAM9, ADAMTS13, ADAMTS19, ADAP1, ADCY6, ADCY7, ADGRB1, ADGRB2, ADGRL1, ADK, AGBL2, AGFG2, AHCTF1, AIP, AK2, AKAP17A, AKAP9, AKR1E2, AKT1, AKT2, ALG13, ALS2, AMDHD2, AMPD2, ANAPC10, ANAPC11, ANAPC16, ANGEL2, ANKMY1, ANKRD10, ANKRD13D, ANKRD16, ANKRD36, ANKRD36C, ANKS3, ANKS6, ANXA6, AP1AR, AP1S2, AP2M1, AP4B1, APBB2, APLP2, APRT, ARFGAP2, ARHGAP44, ARID2, ARL16, ARL5B, ARMC10, ARPP19, ARRB2, ASB13, ASIC1, ASIC3, ASL, ASPH, ASXL1, ATG4B, ATG9A, ATL2, ATOSA, ATP11A, ATP2A3, ATP2C1, ATP5ME, ATP6AP2, ATP8B1, ATXN2, ATXN2L, AUH, AURKA, AXIN2, B4GALNT1, BAG6, BBC3, BBOF1, BBS4, BBS5, BCAS3, BCL7B, BECN1, BEX3, BICDL1, BICRA, BLOC1S6, BLTP1, BLVRB, BMAL1, BOK, BPNT1, BRD9, BRMS1, BRSK2, BTN2A1, BUD13, BUD23, C19orf12, C1orf159, C21orf58, C2orf76, C5, C5orf34, CALHM2, CAMKK2, CAMLG, CANT1, CAPG, CAPN10, CARD14, CARMIL2, CATSPERB, CCDC125, CCDC14, CCDC150, CCDC157, CCDC191, CCDC90B, CCND3, CCNDBP1, CCNI, CCNL2, CD2AP, CD46, CD59, CDAN1, CDC14B, CDC7, CDCA3, CDH24, CDK10, CDK11A, CDKAL1, CELF1, CENPI, CENPU, CENPX, CEP162, CEP192, CEP290, CEP350, CEP57L1, CEP63, CEP72, CEP89, CERCAM, CERS4, CERT1, CFAP119, CFAP20DC, CFAP69, CFDP1, CHD1L, CHD2, CHD3, CHD6, CHFR, CHTF18, CKAP5, CKB, CLASP1, CLDN15, CLEC16A, CLN3, CLOCK, CLSTN1, CMC2, CNDP2, CNOT1, CNOT2, CNOT6, CNOT8, CNTRL, COA1, COA4, COBL, COG3, COL4A5, COMMD4, COPE, COPS3, COQ6, CORO7-PAM16, COX7A2, CPLANE1, CPNE1, CPSF7, CRACD, CRACDL, CREBBP, CRTC1, CRTC2, CSNK1D, CSNK1E, CSNK1G3, CSNK2A1, CTBP2, CTNND1, CTTN, D2HGDH, DAGLA, DAP3, DAZAP1, DBI, DCAF10, DCAF11, DCAF16, DCAF17, DCUN1D4, DCXR, DDR1, DDX3X, DDX5, DECR1, DEF8, DEK, DEMA1, DENND10, DENND5A, DET1, DGAT1, DGKD, DHPS, DHX30, DIAPH3, DLG3, DLGAP5, DMAC2, DMC1, DMKN, DMPK, DMTF1, DNAH7, DNAJC10, DNAJC7, DNM1, DOCK6, DOCK8, DOCK9, DPF1, DPP7, DRC8, DUSP16, E2F4, EAPP, ECSIT, EED, EEF1D, EFCAB7, EFEMP1, EFTUD2, EGFL7, EHBP1, EIF1AX, EIF2B3, EIF3H, EIF3K, EIF4G1, EIF4H, ELF4, ELMO2, ELMOD3, ELOVL7, EMC2, EML2, EML4, EMSY, ENAH, ENDOV, ENOSF1, ENTR1, EOLA2, EP400, EPC1, EPHB4, EPS15L1, EPS8L2, ERAL1, ERC1, ERCC1, ERCC8, ERI3, ERLEC1, ESR1, ESRP2, EVPLL, EXO1, EXOC7, EXOG, EXOSC8, EYA3, FAAH2, FAF2, FAHD2B, FAIM, FAM111A, FAM114A2, FAM193B, FAM219B, FAM227B, FAM24B, FANCI, FANCL, FASTK, FASTKD4, FBH1, FBRSL1, FBXL12, FBXL19, FCHO1, FCHSD1, FCSK, FDPS, FEZ1, FGFR1, FIGN, FIGNL1, FKBP7, FMNL1, FMNL3, FNIP2, FOCAD, FOXRED1, FRMD4A, FRS2, FUT8, GABPB2, GAK, GALE, GALNT11, GANAB, GAPVD1, GAS2L3, GATAD2A, GBP2, GEMIN7, GIGYF2, GIT2, GLMP, GNB1L, GNB2, GNL2, GPAA1, GPATCH2, GPS1, GPSM2, GRB10, GREB1, GRIN3B, GRIPAP1, GSE1, GSTM4, GTF2H2, GTF2H2C, GTF3C2, GUK1, HAGH, HAUS5, HDAC11, HDAC7, HDHD5, HERC3, HERC4, HERC6, HEXD, HEXIM2, HGS, HIKESHI, HJURP, HLA-DMA, HLCS, HMBOX1, HMBS, HMCN1, HNRNPA2B1, HNRNPH1, HOMER3, HOOK2, HPCAL1, HPS5, HROB, HSD3B7, HSF1, HTD2, HTT, IAH1, ICE2, IDE, IDH3G, IFI27L1, IFT122, IKBKG, IKZF2, IL17RC, IL4R, IMMP1L, IMPDH1, ING5, INO80E, INTS12, INTS13, IQSEC1, IRAK4, IRF3, IRX4, ITGA2B, ITGB7, ITPA, ITPRID2, ITSN2, JAG2, JMJD8, KATNA1, KCNAB2, KCTD17, KCTD20, KDM2B, KDM3A, KDM6A, KIAA1217, KIAA1958, KIF21A, KIF23, KIZ, KLC1, KLC4, KLHL8, KLK12, KLK8, KYNU, LAMA5, LARP4, LCMT1, LCOR, LDAF1, LDAH, LENG8, LGMN, LLGL2, LMBR1, LOC102724594, LONRF2, LPGAT1, LPXN, LRRC20, LRRC23, LRRC75B, LRRCC1, LRRFIP1, LSM14A, LSR, LTB4R2, LTBP3, LTBP4, LUC7L, LYPLA1, MACROH2A1, MADD, MALRD1, MAMDC4, MAMLD1, MAOB, MAP2K4, MAP3K3, MAP3K4, MAP3K6, MAP4, MAP4K2, MAPK3, MARF1, MARK2, MATCAP1, MATCAP2, MATR3, MAX, MBNL1, MBNL3, MCCC1, MCM3, MCRIP2, MCRS1, MDM4, MED15, MED30, MEF2A, MEGF6, MEGF8, MELK, MEMO1, METTL13, METTL25B, METTL26, METTL4, MFF, MFSD6, MFSD8, MGA, MGAT4B, MIB1, MIMS1, MIS18BP1, MKS1, MLH3, MLLT6, MLPH, MMAB, MMEL1, MOGS, MON2, MORC2, MORF4L2, MORN1, MORN4, MOSMO, MOV10, MPDU1, MPI, MPPE1, MRI1, MROH6, MRPL32, MRPL43, MRPL55, MRPS15, MRPS18A, MRPS25, MRPS28, MSI1, MST1R, MTCP1, MTMR11, MTMR3, MYCBP2, MYL6, MYO5A, MZT2B, NADK, NADSYN1, NAE1, NAGLU, NAPA, NAPRT, NASP, NBEAL2, NBPF11, NBPF12, NBPF14, NBPF8, NCKAP5L, NCOR2, NCSTN, NDRG2, NDUFAF7, NDUFB2, NDUFB6, NEK3, NEK7, NEMP1, NEO1, NFATC3, NFIX, NFRKB, NFU1, NIN, NIPSNAP2, NLE1, NME6, NMU, NOP56, NOVA1, NPEPL1, NPHP3, NPNT, NPRL3, NQO2, NR2C1, NREP, NRIP1, NRSN2, NSMF, NT5C, NTAN1, NUB1, NUDT7, NUP62, NUP88, NUP98, NUSAP1, ODF2L, OGG1, OPN3, OS9, OSBPL10, OSBPL1A, OSBPL7, OSBPL9, OTUD3, OTUD5, PAK4, PALLD, PAM, PAOX, PAPOLA, PAQR5, PARD6G, PARPBP, PBX1, PCDH1, PCED1A, PCM1, PCNX3, PCOLCE, PCYT2, PDCD11, PDCD6, PDLIM2, PDS5A, PDXK, PEX19, PEX5, PGAP2, PHACTR2, PHB1, PHF1, PHF11, PHKA2, PHLPP2, PHPT1, PHRF1, PHTF2, PIEZO1, PIGN, PIGQ, PIKFYVE, PILRB, PITPNM2, PKD1, PKIG, PLAUR, PLD1, PLD3, PLEC, PLEKHB2, PLEKHH3, PLSCR1, PMM2, PNKP, PNPO, POC1B, PODNL1, POGZ, POLB, POLL, POMT2, PPDPF, PPFIBP1, PPM1N, PPP1R12B, PPP1R13L, PPP1R35, PPP1R7, PRDX5, PREB, PRELID2, PRKAR1A, PRKD1, PRMT2, PRMT7, PROSER3, PRPF39, PRR14, PRRG1, PRRG2, PRUNE1, PSAP, PSMD6, PSMG1, PSPH, PTK2, PTPDC1, PTPN13, PTPN2, PTPN4, PTPN6, PTPRA, PUM1, PUM2, PUS1, PXMP2, PXN, PYROXD2, R3HDM2, RAB15, RAB26, RAB4B, RABEP2, RABEPK, RABGEF1, RACGAP1, RACK1, RAD51AP1, RAD51C, RAD51D, RALGAPA2, RALGPS2, RANBP17, RAP1GAP, RAPGEF1, RASEF, RASSF8, RBBP4, RBIS, RBM12B, RBM25, RBM33, RBM4, RBM42, RC3H2, RCC1, REEP4, RELCH, REPS1, REV3L, RFC2, RGS19, RHNO1, RHOA, RHOBTB3, RHPN1, RIC8B, RLIM, RMND5B, RMP64, RNF115, RNF121, RNF167, RNF170, RNF4, RNF43, RNF8, RPAIN, RPL10, RPRD1A, RPS16, RPS2, RPS24, RPS6KL1, RSAD1, RSRC2, RSRP1, RTCA, RTEL1, SAC3D1, SAMD10, SAP30L, SAPCD2, SAR1B, SAXO4, SCAF11, SDHAF2, SEC11A, SEC16A, SELENBP1, SEMA3B, SEMA3C, SEMA4F, SENP7, SERPINB6, SETD5, SETX, SF1, SFI1, SFXN2, SGF29, SH2B1, SH3BP2, SH3GLB2, SHC1, SHLD2, SHOC2, SIGIRR, SIMC1, SIN3A, SIN3B, SIRT7, SIX4, SIX5, SKP1, SLC10A7, SLC12A8, SLC12A9, SLC22A17, SLC25A12, SLC25A19, SLC25A29, SLC25A30, SLC2A8, SLC33A1, SLC35B1, SLC35B3, SLC35D4, SLC37A4, SLC38A6, SLC38A9, SLC39A9, SLC4A10, SLC50A1, SLC52A2, SLC66A2, SLC67A1, SLC6A6, SLC9A7, SLC9B2, SLC9D1, SLMAP, SLTM, SLX1B, SLX4IP, SMARCC2, SMARCE1, SMC4, SMC5, SMC6, SMIM11, SMIM29, SMN1, SMTN, SMUG1, SMURF1, SNAPIN, SNRPA1, SNRPD2, SNX10, SNX14, SNX16, SNX17, SNX5, SNX6, SPART, SPDEF, SPDL1, SPDYA, SPEG, SPG11, SPG7, SPIDR, SPIN1, SPINT1, SPOP, SPRED2, SPRING1, SPRYD7, SRCIN1, SRPK2, SRRM2, SRSF10, SRSF11, SSH1, SSH2, SSH3, SSR4, ST3GAL3, STAG1, STAG2, STARD3, STAU1, STAU2, STK11, STK25, STOML1, STON2, STX16, SUCO, SULT1A3, SUMO1, SUN1, SUOX, SUPT20H, SUPT3H, SUPT6H, SUZ12, SYNE4, SYT10, SYTL5, TADA2A, TAF2, TANC2, TANGO2, TAOK3, TAPT1, TARBP2, TARS3, TBC1D31, TBC1D9B, TBCEL, TBL1XR1, TCERG1, TCF12, TCF25, TCF7L2, TCOF1, TCTN1, TDP1, TELO2, TENT2, TEP1, TEX14, TFDP1, TFDP2, TFPI, TGIF1, TGIF2, THRB, TIAL1, TIMM17B, TIMM23, TIMM50, TIRAP, TJAP1, TJP2, TLCD1, TM7SF2, TMC4, TMC6, TMCC1, TMCO6, TMED3, TMEM116, TMEM132A, TMEM141, TMEM150A, TMEM150C, TMEM161B, TMEM175, TMEM179B, TMEM218, TMEM219, TMEM245, TMEM26, TMEM268, TMEM39A, TMEM43, TMEM50B, TMEM87B, TMPRSS2, TMUB2, TNFRSF12A, TNFRSF18, TNIP1, TNK2, TNNT1, TNPO3, TNRC6A, TNRC6C, TOLLIP, TOM1, TOP1MT, TOP3B, TOP6BL, TOR2A, TP53BP1, TPD52L1, TPGS2, TPRA1, TPTE, TRAF3, TRAFD1, TRAPPC1, TRAPPC6A, TRAPPC8, TRERF1, TRIM37, TRIM65, TRMT13, TRMT2A, TRMT2B, TRPM7, TRPT1, TSC22D4, TSG101, TSLIG1, TSN, TSPAN15, TSTD1, TTC13, TTC28, TTC9C, TUBD1, TYRO3, TYSND1, U2AF2, UAP1, UBA52, UBAP2, UBE2D1, UBE2K, UBE2Q2, UBE2R2, UBE2V1, UBE3A, UBE3B, UBE3D, UBFD1, UBN2, UBXN11, UCHL5, UFD1, UGDH, UIMC1, UROS, USP10, USP15, USP30, USP37, USP4, USPL1, UTP6, VAPB, VAX2, VCPKMT, VPS13C, VPS26A, VPS37C, VPS41, VPS45, VPS54, VPS8, VSIG10, WBP2, WDFY3, WDR17, WDR18, WDR59, WDR90, WRAP73, WRN, WWC2, WWP2, XPO4, XRCC3, XRRA1, XYLT2, YAP1, YARS1, YDJC, YES1, YIPF2, YIPF4, YJU2B, YKT6, YPEL5, YY1AP1, ZBTB1, ZBTB44, ZBTB7B, ZC3H11A, ZCCHC2, ZCCHC7, ZCWPW1, ZDHHC16, ZDHHC17, ZDHHC3, ZFYVE16, ZFYVE21, ZKSCAN8, ZMAT3, ZMIZ1, ZMYM5, ZMYND11, ZNF107, ZNF184, ZNF195, ZNF202, ZNF211, ZNF212, ZNF226, ZNF254, ZNF263, ZNF28, ZNF30, ZNF329, ZNF34, ZNF417, ZNF418, ZNF433, ZNF44, ZNF445, ZNF451, ZNF512B, ZNF516, ZNF528, ZNF530, ZNF548, ZNF562, ZNF567, ZNF573, ZNF586, ZNF587B, ZNF614, ZNF619, ZNF641, ZNF654, ZNF664, ZNF680, ZNF708, ZNF711, ZNF749, ZNF821, ZNF92, ZNG1A, ZNG1B, ZSCAN32, ZSWIM5, ZZEF1
Column: can-25-4971_table_s19_suppst19.xlsx-sgSRRM2_2-SE_MATS_JC-geneSymbol

Paper: PMC13669733 (part 16 of 16)
